Paper: PMC7782449
Source: Rummagene, which extracts columns of genes from supplementary tables. Genes are given as human symbols even where the study used another organism, and not in the table's order.

Column: 414_2020_Article_2441.nxml--Gene
Caption: on previous literature. Twelve SNPs used in the study conducted by Brandimarti et al. [2**1**]  Single nucleotide polymorphisms associated with VTE or hereditary thrombophiliaMTHFRF5F2FGBF13AITGB3TFPIFGGABOF11SLC44A2HIVEP1C4BPBTC2N
Genes (14): FGB ABO TFPI F5 F13A1 ITGB3 SLC44A2 FGG TC2N F2 C4BPB HIVEP1 F11 MTHFR
